Paper: PMC7021759 (part 2 of 2)
Gene lists read by software from the paper's tables and supplementary files (Rummagene). Names were converted to human gene symbols, whatever the organism studied; row order is not kept.

Column: 41467_2020_14682_MOESM8_ESM.xlsx-Upregulated_Genes-Table_S5_Upregulated_genes_in_MYCN_amplified_neuroblastoma_relative_to_non-amplified
Caption: Supplementary Data 5
Genes (130): PALD1, PAK1, ZNF536, FRMD4B, MRPL42, TAF4B, CHRM2, DNAJC12, TRAP1, EPHA6, JAM2, TMEM196, ARAP3, CCNB1IP1, NETO2, DCAF4, CUX2, FKBP7, ORC3, MBLAC2, SLC16A1, DYRK2, GUCY1B1, KLRG2, PPEF1, ZNF280C, LY6E, CRYGD, FAM216A, THNSL1, SLCO5A1, TMEM218, ZNF391, ARHGDIG, DGAT2, ZNF671, UCHL3, SMIM8, NARS2, CHODL, SLC39A10, FCHSD2, IFIT5, PYGO1, BMX, PRDM8, SETMAR, GREB1L, SINHCAF, SLC38A1, ADAMTS10, GSTA4, CFAP68, EDA2R, ESRRG, KCNT2, LGR5, CAMKV, SH3GL3, MXI1, SLC35F2, ERBB4, CNNM1, KCNN1, PAX5, FGFR2, TXNDC16, THEM6, DIRAS1, HNRNPA1L3, GUCY1A1, TAFA5, GALNT13, ALDH18A1, FABP6, HYLS1, PTPRO, SGCZ, DDX1, NOX4, USP3, CABLES1, CPLX1, DGKB, PLD6, MRPS30, BAZ1A, TEX15, C6orf163, ISLR2, PPA1, DLL3, GPR27, BEND4, DHRSX, CHEK1, SRPK1, OLFM2, MTHFD2, GALNT17, TMEM229A, PLEKHG4B, CD248, TMA16, PDGFRA, SLC6A15, ARHGAP42, OLFM3, KIAA1586, GRIP2, IVNS1ABP, SLC29A3, GARNL3, RGS20, GALNT14, NME1, CPNE7, HNRNPA1L2, HBQ1, CNTN4, RANBP17, ARHGEF4, SV2C, MYCN, CYP27C1, PCOLCE2, SERPINF1, ARSG, DDX25, RORB

Column: 41467_2020_14682_MOESM8_ESM.xlsx-Downregulated_Genes-Table_S5_Downregulated_genes_in_MYCN_amplified_neuroblastoma_relative_to_non-amplified
Caption: Supplementary Data 5
Genes (184): MORN1, STIM1, CPA4, ARHGEF3, HEG1, SYVN1, PPP1R16A, ITGA7, ZDHHC18, NEK11, DUSP23, APOBEC3B, TCF7L2, HLCS, MKNK1, CHMP4B, SNX21, MEGF8, TLN2, TFAP2E, HIP1, CYTH3, SCAF1, FRMD8, GALNT10, SLCO3A1, RASSF4, FKBP2, DNAAF3, CCM2, GPATCH3, CHRNB1, S1PR3, TRAPPC14, IQCC, ADPRS, CCDC146, ITSN2, CASP9, ZDHHC1, FBXL18, SH3BP1, ZNF487, CD9, CNPY4, IRF2, PEDS1, ABHD8, DMPK, ATP2B4, TLCD2, LACC1, TRIM62, SPATA6, CBLN3, SNIP1, CCDC7, TANGO2, ARHGAP1, UNC119, HENMT1, CC2D1B, RIPOR2, PPP6R1, MICALL2, CCDC24, SPATA2, FANK1, RNF215, MOB3C, ASAP3, TTC7A, P4HA2, ZNF707, TPPP3, SLC9A1, TMEM184B, BLVRB, PITPNM1, SPATA33, CCDC40, GPR137, ORAI3, SP140, SYCP2, ZNF316, SLC66A1, ERBB3, GAS2L1, VEGFB, EPN1, HSPA12B, ARRDC1, PRX, SH3BGRL3, ERMP1, RBCK1, ABCD1, SLC5A12, ARHGEF11, RNF19B, AHDC1, PCSK4, RHOC, ABTB1, RIPK1, RNF213, GSN, ZSCAN20, DMWD, CDKN2C, GSTM4, IRF3, GPN2, ENDOV, MAP4K2, NUDT22, DNAJB2, ARHGEF1, ZSWIM8, TBC1D2, GALNS, PPP2R5B, CCDC157, FADS3, EPAS1, CABLES2, MYO1C, DCDC1, MYC, SZT2, MTHFR, CAPN1, NBPF1, EHBP1L1, PROC, KCNC3, SNTA1, CERCAM, RASSF7, RRAGC, CXXC5, ADAM19, KIAA0513, PIK3CD, SERTAD3, FHL3, ELMO3, HARBI1, HELZ2, PGPEP1, ING2, RPS6KA1, SIRT7, CC2D1A, UBE2J2, MROH6, AGBL2, TRNAU1AP, RADX, SFXN5, EFHD2, LRRC63, MAFK, PLEKHA2, MTF1, HOXC4, NPC1, B3GNT8, NECAB3, PPP4R4, IQCE, STK40, SLC30A1, MYO18A, DNHD1, CIC, KRT7, BCORL1, WIPF2, STXBP2, PLCB3, TMEM234, ATP13A2

Column: 41467_2020_14682_MOESM8_ESM.xlsx-DMRs_and_Expression-Table_S5_Differentially_expressed_genes_with_DMRs
Caption: Supplementary Data 5
Genes (35): CXXC5, PLEKHG4B, NECAB3, GSN, ARAP3, ISLR2, ESRRG, GARNL3, GRIP2, ATP2B4, ARHGEF4, ZNF671, SV2C, SERPINF1, DIRAS1, CRYGD, GALNT14, ARHGDIG, CHRNB1, AGBL2, CPNE7, DUSP23, FANK1, TRAPPC14, TPPP3, KCNN1, SCAF1, LACC1, CD248, SLC38A1, CAMKV, DMPK, DMWD, CAPN1, MOB3C

Column: 41467_2020_14682_MOESM13_ESM.xlsx-1691-Table_S10_Gene_expression_in_differentiated_and_undifferentiated_1691_cells; 41467_2020_14682_MOESM13_ESM.xlsx-CHLA90-Table_S10_Gene_expression_in_differentiated_and_undifferentiated_CHLA90_cells; 41467_2020_14682_MOESM13_ESM.xlsx-SKNAS-Table_S10_Gene_expression_in_differentiated_and_undifferentiated_SKNAS_cells; 41467_2020_14682_MOESM13_ESM.xlsx-IMR32-Table_S10_Gene_expression_in_differentiated_and_undifferentiated_IMR32_cells; 41467_2020_14682_MOESM13_ESM.xlsx-NBL5-Table_S10_Gene_expression_in_differentiated_and_undifferentiated_NBL5_cells; and 6 more
Caption: by retinoic acid in 11 different NB cell lines (Supplementary Fig. 11 and Data **10**)  Supplementary Data 10
Genes (1395): ITGB5, NIBAN1, SPANXA1, STEAP1, TKTL1, SYTL2, EDA2R, SQLE, ARHGAP26, CYTH3, NRIP1, TOX, ARSJ, NPC2, FANCI, UNC5A, FZD8, PTPRU, FGFBP2, GPX8, H2BC18, RCN1, SCARA5, CTAG1A, MARCHF11, SLIT2, SLC7A11, PCDHB2, ADAMTS14, SHOX2, SMIM3, SMO, H3C8, OSMR, GRK3, DNAH5, STING1, NICOL1, FOSL1, CHRNA7, STOM, DOCK1, RPL37A, H2BC26, SYNM, CHST15, MAGEA8, CLCF1, CT45A1, NEMP1, MSMO1, GREM1, CEBPD, RRAS, HPCAL4, MYCN, S1PR1, RARB, MT1E, NCAPG, SLC16A3, COL5A2, CCNB2, IGFBP7, BHLHE41, TRIB2, CCL2, RHOXF2, RIN2, EEPD1, ZNF521, MALL, CD70, KRT7, FAM167A, CCN4, EPB41L2, DEFB103A, RGS4, HMCN1, RHOB, SLC18A1, DHCR24, KIFC1, SALL4, HCN1, PTGIR, EXOC6B, VCY1B, RUNDC3A, HMGCS1, SST, MIMS2, TPX2, GDF15, MVD, PRC1, PDZRN3, SIPA1L2, ATP1A3, HTRA1, COL4A1, INSM2, CDC45, IGFBP4, FAT1, PELO, PLCXD3, CHRM1, SLC35F2, MAGEA9B, NNMT, MX2, ISLR2, PERP, SCG3, ADAM9, H4C9, BHLHE40, FILIP1, YAP1, CPE, MSRB3, SFMBT2, PTGER2, NFE2L3, DYNC1I1, DUSP4, ADCYAP1, IL1RAPL1, H2AC18, SERPINE1, PLAAT4, ALDH1A1, TCF19, H4C13, PODXL2, CYTL1, SNCG, IMPDH2, CHRNA3, SAGE1, HOXC10, NLGN3, DNER, GSTM1, CDC25C, HSD17B7, CRMP1, ZCCHC24, CDKN2A, TUBA1C, GATA2, ZNF92, POMZP3, H2AC7, AREG, PMP22, FOXF1, ZBED5, EPHB2, CLDN1, NCAM2, KIRREL1, ITGA1, DHCR7, ZNF423, NAMPT, FAM163A, SDC1, MMP14, FLNC, GAGE12I, GAGE2A, PLAU, COL6A2, IRF1, C5orf46, SYP, GPHA2, LAMB1, CALCB, PRPH, VMP1, CRABP1, HTR3A, NTS, H2AC25, CLMP, CNGB1, DPYSL4, FSTL3, CBLN4, ACADS, EPHA2, IL18, TK1, GPX1, CFI, PLAT, RACGAP1, FYCO1, DIRAS1, PRSS23, PODXL, RACK1, BLM, NBEA, ISL1, DCBLD1, PARVA, BDNF, SAMD11, CDKN1A, H3C4, PHOX2B, MAP1A, FBN1, PLXND1, TLX2, VCAM1, GNG3, LIX1, TCIM, POLR2L, EGFL7, H1-5, TNFRSF19, ABCD2, ITGA11, EML5, TNFRSF10D, TRNP1, PRSS3, CD200, RAD51AP1, TBC1D8, ARHGEF28, SMCO4, FOXG1, H4C1, CA3, CAVIN2, MGAT4C, ITGB1, CLEC14A, HGF, IL13RA2, VWA5A, CA9, RASD1, KIF21A, CD99, IGFBP3, H3C10, RFTN1, ALDH1A3, SSX1, PHGDH, SYT9, RPS27L, TM7SF2, SPARC, CASP1, UNC13D, H3C2, PRRX1, UBE2C, MRC2, LUM, RAB29, BIRC5, SYN2, NES, EPB41L3, GPC3, VIP, COL23A1, S100A3, SPAG5, HMX3, SPC25, COL4A2, FAP, BUB3, CGA, NCALD, METRN, LBH, AURKA, DCHS1, GAGE12G, KIF18B, POGLUT2, ARHGEF2, LONRF2, TMEM176A, CREB3L3, SYT7, HLA-B, MMP1, ABCB1, PROKR2, PTGES, CD55, MT-ND1, BST2, KCTD16, GNG8, NID2, CD69, PYCARD, CFB, RASA3, SEMA6D, PDLIM5, PTPRJ, AHR, ADM, PHLDA1, CAV2, PAM, SNX10, TAGLN3, ETS1, ABCC2, QPCT, IL13RA1, LAYN, GAS6, MAP3K1, SOCS3, PXDC1, PTER, SEPTIN10, ZFP57, PAPSS2, PHF19, WDR72, IFITM3, CTHRC1, ID4, DDX3Y, GCH1, NSG1, H2BC3, POPDC2, SMOC1, CDC42EP1, MYLK, MAGEB1, CTAG1B, MYRIP, GPR176, KCNQ2, KIF2C, ADAM12, SQSTM1, PLS3, LZTS1, PRKAR2B, TAC3, TNFRSF11B, DRAM1, NEK6, DLG2, SSX3, NEFH, ORC1, PRAP1, SLC5A7, FLNB, NPTX2, PTN, SPART, RET, ARL4D, STC1, TMTC1, HIGD2A, UBE2H, ASS1, PRTFDC1, PHYHIPL, PPEF1, COLEC10, EFEMP2, NRCAM, TSPAN8, CACNG4, CMTM7, ITGA3, H2AC16, KNTC1, DSN1, PTPN14, C7, HAS2, SLC35F3, MINDY2, BMP4, GPR50, NPTX1, FGF14, DAZ3, PSMB8, SERPINB3, CD14, QDPR, VIM, STRA6, PTGFRN, KLHL13, H2AC4, PCDHGA11, PLPP4, HTR2B, FEV, MYOF, ARPC1B, FHL2, TXNRD1, XAGE1B, H1-3, LRRC17, CRABP2, CREG1, TRHDE, BAG3, CHAC1, F2RL1, BTG2, H2BC13, KRT19, PCDH1, IGFBP2, PLCE1, NR0B1, PCDHB5, AVPI1, CDCP1, KCTD12, S100A4, CHRNB4, ZNF536, ELFN1, SLC14A1, SIX5, CALCA, HOXD8, FAM222A, NEFL, FANCD2, TNNT2, HSD17B10, CLU, CPNE1, LPAR3, AARS2, FN1, DAZ4, RPS4Y1, NT5E, TEAD2, PARD6A, SOX11, TMEM200B, DCN, MELK, H2BC14, RBMY1A1, MDFIC, INHBA, HSPA6, FST, MTUS1, ANGPT2, CD74, LIFR, THY1, KIF26A, CHGA, GNAZ, FILIP1L, NTRK3, PIMREG, ZNF704, IER3, ZNF560, XAGE1A, FOXD1, NFKBIE, CAVIN1, RGS5, RFLNB, SDC4, H1-4, RAP2B, LTBP1, SCN9A, ICAM2, XPR1, TRPV2, APOE, MFAP4, ARHGAP36, EPHX2, LSS, NACAD, MSX1, ICAM1, KCNAB1, SHC4, C1QL1, LATS2, PCSK1, COTL1, PRRX2, HAND2, H3C14, HEBP2, H1-6, VCX3A, NAA11, EGLN3, TNFSF9, GRP, DEPTOR, PHOX2A, MAB21L2, HK2, THBS1, DCBLD2, SSTR2, TAP1, KRT18, GLDC, PDGFRA, SHF, F2RL2, TMX4, TRIP13, C3, GPR158, FOXM1, VEGFC, PLOD2, CNTN1, PREX1, ABCA1, CIB2, ACTA2, RPL10L, VEGFD, INSM1, CT45A3, TWIST1, HTATIP2, VPS37D, NGF, LFNG, GAGE12H, COL4A6, TMEM200A, VSIR, ROR1, SLC4A8, MT1A, TMEM100, ASF1B, ABLIM1, CRH, DIPK1B, CEP55, CELF3, LGALS3BP, H3C15, CYGB, CTSL, RAC2, PTP4A3, VPS13D, LURAP1L, NSDHL, CT45A5, ADAD1, APBB1IP, IL1B, RFK, NDRG4, FUCA1, SASH1, PYGL, RGCC, PRUNE2, HS3ST3A1, DIRAS2, COLEC11, FAM174B, EDIL3, PRRT4, PLPPR3, GPR22, GLMP, ALCAM, LPIN3, TUB, ERRFI1, GREB1L, GPR27, H2AC14, RASGRF2, ADORA2B, MCM2, FAM78B, GALNT6, SLC44A5, RAP1A, ESPL1, SPATA22, HMGB2, PXDN, CSAG1, GFRA2, LHFPL2, E2F2, REST, H2BC9, SKA1, NPPB, STEAP1B, NNAT, CRYGC, PTTG1, PFKFB3, DAND5, KIF23, RIIAD1, BUB1B, PPFIBP1, BAMBI, RRAD, H2BC11, TBX3, CDC20, YBX3, IGF2BP2, COMP, SLIT3, MGP, H3C7, RAMP1, RFC3, PHLDA2, CTNNA2, ALDH2, ASTN2, MYC, WASF3, XKR7, CLSTN2, RHOU, SOX9, TRIL, H2AB2, DUSP6, ICA1, LTBP2, NFIL3, MCM10, WNT5A, DAPK1, PLEKHA6, TMEM97, CYP26A1, PRSS12, ENOX1, STARD4, RTL5, LAMA4, FBLL1, TAFA5, ITGB3, F2R, TMEM119, PHLDB2, LPAR1, SPSB4, SLC6A2, RPS5, PTGFR, GTSE1, TGM2, CENPM, FRMD3, COL8A1, C6orf141, CRYM, MRAP2, SERPINB7, LAMA2, GINS1, FDPS, CGREF1, ATP1B1, TYRP1, NR2F1, TNFAIP2, SSX2B, PLK2, HBEGF, RASGRF1, C11orf96, MAOA, ITPRID2, EPS8, ANKRD28, FEN1, CYBRD1, COL3A1, ACVRL1, ADRA2C, LAMP5, RHOXF2B, PLPP3, MAOB, MAGEA12, ADCYAP1R1, TMEM215, H4C6, NAPRT, CCL20, MAEL, PDGFD, MAGEA2, CTAG2, DPYSL3, SLC20A1, TFPI2, NECTIN3, SYT4, CACNA2D3, NEFM, CHL1, GPNMB, PIEZO1, CSGALNACT1, TNFSF4, ACACA, DPP6, CHGB, H6PD, KIF11, HS6ST3, BMP7, HIBADH, CHRFAM7A, TMEM229A, GAGE2C, PCDHAC1, ITM2C, GAGE12J, WLS, SAPCD2, BGN, AKAP12, CORO2B, OASL, HSPB8, CT45A2, EMILIN1, ZWINT, LAMB3, MEST, NID1, CHAT, FAM171A1, ANXA5, CLMN, ITGA5, PTK7, TPM2, FSTL1, DCLK1, HMOX1, ENTPD3, SSX2, PNMA5, MAPK8IP1, IGFBP6, DPYSL5, VASN, EVA1A, PPP1R16B, TMPO, ANGPTL4, LAMC2, SEMA3A, TRIM22, FZD2, MYO1E, KRR1, GPRC5A, EYA4, PRKCA, H2BC1, AQP11, METRNL, ADAMTSL1, FXYD5, PCBP3, AKAP13, GALNT12, TSPAN13, CLDN4, HMGCR, MAB21L1, SYNPO2, GNG11, SCGN, MAGEC2, SPANXD, ATF4, H1-0, ENKUR, BASP1, SCARF2, SLC7A14, FBP1, CACNA2D2, LRATD2, RCAN2, NSG2, SMURF2, SDHAF4, KLHDC8A, TPTE, LOXL2, SESN3, TMEM35A, PTPRH, VAT1L, TSTD1, MAGEB2, DNAJB1, HIP1R, CITED2, AGPAT2, FAM163B, STAP2, NANOS1, GAL, ADGRL2, NCOA7, RAI14, NGFR, KCNA3, SLC30A8, TMEM237, MICA, SNX7, H2AC1, CRYL1, SPRY1, THBD, RRM2, NTNG2, GABRA5, H2AB3, ID3, SELENBP1, PDZD4, GABRA2, EFNA5, H3C13, DOK4, ST6GAL1, CYSLTR2, C1S, KCNH2, POU3F3, RIMS3, RASL10B, ITGA6, ARHGDIB, SPP1, ELAVL3, TSPYL2, CPNE4, LRRC55, PCDH18, CCN2, H3C3, SEPTIN6, PLAUR, SERPINB4, SPANXA2, PTMA, GLIPR1, EDNRA, MATN2, XKR8, AMIGO2, KCNJ8, TRPA1, CCNA2, SLC38A1, LRRTM4, PAGE2, H3C12, HLA-DRB5, ENC1, RARRES1, H2AC13, CDK1, TNR, ODAD2, RBP1, SECTM1, NOTCH2, XYLT1, NEBL, FAM20C, TSPAN6, AURKB, STMN2, PASD1, NAV3, SERINC2, PRICKLE1, CASP4, TMEM158, SYTL5, RNF128, IFITM2, CAMK2N2, ARFGEF3, VGF, LTBP3, NTRK2, MGST1, AIM2, MT1M, CARD16, TMEM123, ARAP3, GRB10, GFPT2, ROR2, B4GALNT4, RAD51, MOSMO, KIF4A, SLC35D2, SDC2, CPA4, MICAL2, STK32B, H3C6, DAZ2, HDAC9, UBE2QL1, TROAP, CPED1, FJX1, LYPD1, H4C8, FBLIM1, GADD45B, RDH10, TMOD1, SMAD3, EVA1B, CAVIN3, DKK2, ATF3, IRAK2, MMP16, CHST7, VRK2, PIR, EPB41L5, RRAS2, SYK, NELL2, TNFRSF12A, NLRP4, TMEM176B, ADGRA2, MMAB, PDLIM4, EMP1, AHNAK2, SQOR, SKP2, TMEM108, PRNP, ECHDC3, SIX1, SLC9A7, ITGA4, LMNB1, ROBO1, MAGEA3, CDH11, MCHR1, DLK1, MAGEB3, H2AC19, SLC6A15, PRKAR1B, MOXD1, H3C11, MPZ, KRT81, DBH, GALNT13, TMT1A, DLGAP5, FAIM2, HACD1, VTN, HLA-DRA, LTK, UNC5B, TRIM65, PRIM1, LIMK1, TMSB4X, HOXC13, SPANXC, PEG10, ASIC4, PCP4, NMT2, UNC5C, PGAM2, GAGE2E, MYO10, ELL2, CLEC2B, GJA1, SHD, TFAP2B, DAZ1, PCDH7, COL22A1, HMGA2, CYP24A1, ENPP2, CDCA5, CSAG2, GALM, BICDL1, AMOTL2, SPHK1, NAA38, HLA-C, CPVL, NDN, LOXL4, AKR1B1, CNTFR, S100A16, SPRY2, SAMD9, CCNB1, SLC4A7, SRPX, HHEX, FRMD6, CYP26B1, HEPACAM2, HTR3B, ADAM22, FAM162B, MLPH, MAGEA9, CNBD1, COLEC12, CHODL, TMEM156, DPM3, TMC6, KNSTRN, HENMT1, NCAPH, PI3, SH3KBP1, JAKMIP1, TPBG, NT5C1A, KPNA2, CCBE1, IGFBPL1, AXL, VCY, TNFRSF10B, CRIM1, C1orf53, CETN2, MVP, HSPA12A, SSC4D, ADD3, C1orf54, CLDN11, TNFAIP6, PSMB9, WDR86, AKR1B10, OIP5, CRLF1, MAFK, LRRC1, KYNU, PAGE5, CST1, SYT1, IFFO2, FSTL4, TBX2, G0S2, INSIG1, PNMA8A, CT45A6, GAP43, ACTN4, IL27RA, TRIML2, PXK, COL1A1, SACK1D, RIMBP2, GXYLT2, GPR83, LY6E, ELAVL4, GRK5, BEX1, PROS1, PLK1, SLC10A4, TXNIP, UTRN, PLIN2, P2RX3, COL18A1, DHRS3, TUBB2B, H4C3, HLA-DOA, JUP, RFC5, EBF1, TNFRSF21, KIF20A, CPXM1, HSPA1B, RASSF8, DUSP16, E2F1, PDGFA, TNC, RIMS4, NKX2-6, CXCR4, TIMP3, DSCC1, ID1, PIRT, H2AC12, TAGLN, ALX3, LOX, GAS1, CHRNB2, STEAP3, FOXC1, RGS2, CEP44, MEIS2, PHLDA3, HMGA1, DDC, PLXNA2, CMTM6, TP53, TMBIM1, CDC6, ENPP1, IGSF8, ANO6, INHBE, NUF2, PDLIM1, CDCA8, IGSF11, SERPINB2, MAGEA4, H2AC11, CRTAP, CTSB, LRAT, OSTN, MME, ESM1, S100A9, EREG, LMX1B, PLPP2, BMPR1B, ADGRG6, PEX6, NMU, DDIT4, SHISA2, ITGA2, PRKACB, SFRP1, ARHGAP11A, TES, AGRP, KRT8, PCOLCE, SULF2, WDR76, FABP3, HBE1, HLA-DRB1, PPP1R3B, MYBL2, CYSTM1, ATP6V0E1, PPIC, BRINP3, MFAP2, SERPINE2, MPPED2, ANXA1, GDF10, SYT11, ADRA2A, OLFML3, KIF26B, CSAG3, TNFRSF9, NXPH2, CTSV, PTGS1, CYBA, RNF157, EMCN, LRIG3, COL12A1, FAR2, SMAD9, SVIL, EYA1, MMP15, DCX, WNT6, TMEM151B, PNPLA4, SERPINB1, PDE5A, DEFB103B, ATP6V0E2, GNG12, PPP2R2B, LGR5, WASF1, ASCL1, MECOM, TM4SF1, TMEM207, H4C14, SH3RF3, PDGFC, MAGEA10, IQGAP3, CCDC71L, PTPRR, MAGEA2B, GFRA3, OLFM1, MAGEA6, SERPINF1, PTGER3, ABCC3, CSF1, H2AC20, EHF, NTRK1, RNF182, TAC1, CDKN2C, CNTN2, CATSPERT, CMKLR1, CXCL8, CAPN2, FAM181B, CAV1, GINS2, H4C15, FBXO8, GTSF1, RBMY1B, CNN2, HSPG2, TDRKH, OTUD1, KNL1, BIRC3, LRRN3, TGFBR2, SV2C, IL24, PPP1R17, EPAS1, LIF, GFRA1, AKR1C2, TLR4, MET, IRX6, PLSCR5, EPHB4, ATP7A, FNDC5, L1CAM, PTHLH, PHPT1, KIF5C, CCN1, PDE2A, ARVCF, AK5, HMMR, TNS3, SNAP91, EFNB2, LAMC1, CD9, RNF150, PKDCC, EPHA7, PTX3, THBS2, BAALC, RAB3C, S100A10, KCNH1, NEK2, ABTB2, NPY, ZNF32, DKK1, H2BC17, ASPH, EFEMP1, NUSAP1, H2BC12, IGSF3, DUSP23, MBNL2, IRF6, CORIN, HSPA1A, MLLT11, HLA-E, RAPGEF4, TGFBI, TOP2A, MB21D2, PAPPA, IL6ST, H2BC21, PLA2G7, H2AC21, MBP, H2AB1, PI15, ADAMTS9, KITLG, MT2A, CALB2, NME3, RAPGEF5, RNF14, ADAMTS3, SERPINH1, HAND1, IL32

Column: 41467_2020_14682_MOESM9_ESM.xlsx-ChromHMM_and_Expression-Table_S6_Correlation_of_ChromHMM_promoter_states_and_gene_expression
Caption: Modeling (ChromHMM) using all 393 ChIP-seq data sets (Fig. 3d, e and Supplementary Data **6**)  Supplementary Data 6
Genes (322): PPP6R1, S1PR3, LACC1, ATP13A2, CAMKV, PROC, GUCY1B1, PLEKHG4B, SZT2, CD248, ELMO3, NUDT22, NME1, ESRRG, RASSF7, PRX, ZSCAN20, CABLES1, UCHL3, NBPF1, GSN, MTHFR, ARHGDIG, CYTH3, TMA16, FRMD8, USP3, DNAAF3, ORAI3, NARS2, GREB1L, DCDC1, ARSG, ARHGEF3, GAS2L1, ZNF316, TTC7A, RORB, RSRP1, CCM2, TLCD2, ERBB4, TRAPPC14, EHBP1L1, LRRC63, OLFM3, SFXN5, GALNT10, SINHCAF, TMEM234, FKBP7, MAP4K2, MYO1C, IFIT5, ARHGEF1, DDX1, CNNM1, STK40, ENDOV, SLCO5A1, SPATA6, PGPEP1, RADX, NOX4, RHOC, HSPA12B, HENMT1, PPP1R16A, RRAGC, MICALL2, IRF2, CXXC5, GUCY1A1, FBXL18, PCSK4, ZNF671, PPP2R5B, SNTA1, ADAMTS10, RPS6KA1, BCORL1, PLD6, STXBP2, ISLR2, ALDH18A1, CFAP53, PRDM8, LGR5, GSTA4, PAK1, IQCE, CBLN3, JAM2, HNRNPA1L2, ZDHHC18, PALD1, PDGFRA, SYVN1, CUX2, ZNF536, BLVRB, CCDC24, DGAT2, AGBL2, DNHD1, ING2, SIRT7, CPA4, ERMP1, KLRG2, HELZ2, SLC66A1, BEND4, WIPF2, PRR29, SLC38A1, GSTM4, DNAJC12, CIC, RNF213, PYGO1, DHRSX, HOXC4, ADAM19, HBQ1, CYP27C1, CPLX1, CCDC7, SLC6A15, ABHD8, TMEM184B, SH3BP1, KIAA1586, PAX5, MKNK1, EPHA6, MTF1, EPN1, OLFM2, MTHFD2, PLEKHA2, GALNS, TMEM196, EDA2R, TRIM62, ZNF487, ARHGEF4, SP140, SYCP2, PPEF1, CHEK1, KIAA0513, RNF215, PIK3CD, UBE2J2, CFAP69, IVNS1ABP, C6orf163, DUSP23, MRPL42, MOB3C, SMIM8, TMEM229A, ZDHHC1, ARHGAP1, KRT7, SLC9A1, PLPPR3, DCAF4, SETMAR, RASSF4, GRIP2, DMWD, DYRK2, CCDC146, BMX, LMNTD2, FANK1, BAZ1A, SNX21, MBLAC2, PTPRO, NETO2, SV2C, DLL3, CD9, TCF7L2, MXI1, PCOLCE2, VEGFB, TEX15, RNF19B, SLC5A12, SERTAD3, SRPK1, TRNAU1AP, TMEM218, SNIP1, FADS3, MORN1, CDKN2C, MYO18A, GPATCH3, FGFR2, SLC35F2, ITSN2, DDX25, TBC1D2, ARHGEF11, ITGA7, CERCAM, NECAB3, CC2D1A, GALNT17, TFAP2E, SLC30A1, PPA1, SDHAF4, MRPS30, GALNT14, TAF4B, CAPN1, CCNB1IP1, KCNN1, CHRM2, SGCZ, CASP9, ABTB1, SH3BGRL3, THEM6, MEGF8, RIPOR2, GALNT13, ERBB3, ZNF280C, CHODL, DIRAS1, SCAF1, SLC39A10, RBCK1, FABP6, B3GNT8, ARAP3, CC2D1B, KCNC3, IRF3, SLCO3A1, CPNE7, FKBP2, ASAP3, EPAS1, PLCB3, CABLES2, GPR27, HYLS1, DNAJB2, ADPRS, TRAP1, STIM1, RANBP17, SH3GL3, GARNL3, CNPY4, FCHSD2, TAFA5, FAM216A, TLN2, ZSWIM8, TXNDC16, KCNT2, HEG1, ZNF707, RIPK1, GPN2, CRYGD, HLCS, CHMP4B, SPATA33, ABCD1, MYCN, SLC29A3, CCDC40, IQCC, SLC16A1, RGS20, CNTN4, AHDC1, FAAP20, ARHGAP42, UNC119, MYC, ORC3, NPC1, FRMD4B, DGKB, THNSL1, NEK11, PPP4R4, CHRNB1, MAFK, HIP1, CCDC157, MROH6, TANGO2, PITPNM1, APOBEC3B, TPPP3, EFHD2, AZIN2, ARRDC1, PEDS1, SPATA2, HARBI1, CFAP68, ATP2B4, ZNF391, SERPINF1, P4HA2, FHL3, GPR137, DMPK, LY6E

Column: 41467_2020_14682_MOESM9_ESM.xlsx-CRC_analysis-Table_S6_Core_regulatory_circuit_analysis
Caption: Modeling (ChromHMM) using all 393 ChIP-seq data sets (Fig. 3d, e and Supplementary Data **6**)  Supplementary Data 6
Genes (174): NR2F6, RUNX1, ELF2, EBF1, MAFK, SREBF1, HSF2, SMAD1, HOXA3, SOX12, TCF7, MSX2, HIC1, RARG, LHX8, KLF13, PBX1, HOXB13, KLF7, CREB1, LEF1, ARID5B, SMAD3, GATA4, SPDEF, MEIS3, ATF4, SOX9, HOXD8, ZBTB7A, ZNF217, RFX1, CREB5, LMX1B, NFE2L2, INSM1, NKX6-3, IRX3, ETS1, ALX3, PRRX1, KLF16, MNT, NFE2L1, HOXD9, NR2C2, SRF, POU3F1, RUNX3, XBP1, PITX1, MEOX1, USF2, EHF, TGIF1, ESRRG, PAX7, FOXO3, BACH2, SOX4, GLIS2, FOXO1, TWIST1, DLX2, DLX5, YY1, HMBOX1, ELF4, GATA6, THRA, SIX3, RREB1, MEIS1, SIX2, CDC5L, BHLHE40, IRF6, GATA3, ZNF423, CEBPB, IRF2, TBX4, TEF, JUN, FOXC1, ZEB1, NFIL3, SIX1, FOSL2, NFIB, MEF2D, JUND, TLX2, HOXD11, RFX2, TBX18, KLF12, BCL6, FOXJ2, FOXA2, CEBPG, PPARA, TP73, ESR2, EVX2, TFAP2B, TCF4, ONECUT2, HES1, ISL1, FOXP1, TBX20, ZBTB7C, ETS2, PROX1, ETV6, NFIA, HIF1A, TEAD1, NFIX, RXRA, TFAP4, MYC, LMX1A, MYOD1, BARHL1, FOXK1, HMX3, KLF6, NFAT5, CUX2, NHLH1, NR2F2, PHOX2B, E2F1, RORA, PKNOX2, SMAD4, MEF2C, GABPA, HOXA6, NKX2-6, NR6A1, MAFB, CREB3L2, HMX1, NR5A1, HOXD10, CREB3L1, SOX11, ETV5, PLAGL1, NEUROG2, SNAI1, JUNB, NR3C1, MYCN, ATF3, NR2F1, EN1, RARA, SCRT2, GLI2, E2F6, SP1, NR0B1, TCF7L2, SOX13, MEIS2, TBX2, ZBTB16, POU3F3, SREBF2, HOXC6
